Source: Rummagene, which extracts columns of genes from supplementary tables. Genes are given as human symbols even where the study used another organism, and not in the table's order.

Genes (14): C7 C6 C9 TBL1XR1 SUPT20H C2 C5 C3 PLAC8 C4A POLR3H NUCLEOLIN C12orf57 BBS9
Column: fnhum-12-00126.nxml--Subject_ID
Caption: of Tennessee and surrounding Knoxville area. Participants had a mean age of 26 (range **1**)  Demographics and cluster contributionsC1C2C3C4C5C6C7C8C9C10C11C12C13C14C15C16C17C18C19C20C21C22C23C24C25C26

Paper: PMC5893846
